Paper: PMC7487054
Gene lists read by software from the paper's tables and supplementary files (Rummagene). Names were converted to human gene symbols, whatever the organism studied; row order is not kept.

Column: v1.xml-Table_4-Gene
Genes (10): ACAN, ANXA2, COL5A1, COL6A5, COL9A2, DSP, OTOA, OTOG, OTOGL, TMPRSS9
